Paper: PMC9359946
Source: Rummagene, which extracts columns of genes from supplementary tables. Genes are given as human symbols even where the study used another organism, and not in the table's order.

Column: tlcr-11-07-1434.nxml--Total
Caption: most abundantly expressed proteins in the plasma-derived exosomes of NSCLC patients is shown in **Table 2**  The top 20 proteins expressed in the plasma-derived exosomes of patients with lung squamous cell carcinoma and adenocarcinomaAPOBIGHMALBAPOEKRT10APOC3KRT1LPAFGAAPOA1C4BPAFGBAPOC2IGLC2IGKCHPIGHG2FGGCD5LKRT9
Genes (16): APOC2, FGB, FGA, KRT10, APOE, C4BPA, FGG, HP, CYP2R1, APOB, KRT1, KRT2, APOC3, ALB, KRT9, APOA1

Column: tlcr-11-07-1434.nxml--Lung_squamous_cell_carcinoma
Genes (17): APOA1, APOC3, KRT9, APOE, KRT10, FGB, FGG, LPA, KRT2, ALB, APOB, HP, VWF, APOC2, FGA, KRT1, C4BPA

Column: tlcr-11-07-1434.nxml--Lung_adenocarcinoma
Genes (16): FGB, KRT9, HP, APOC2, APOB, LPA, C4BPA, APOA1, CD5L, APOE, FGG, APOC3, FGA, KRT1, ALB, KRT10
